Paper: PMC8921551
Source: Rummagene, which extracts columns of genes from supplementary tables. Genes are given as human symbols even where the study used another organism, and not in the table's order.

Column: fgene-13-820297.nxml--Nearest_gene
Caption: profiles of CYP2D6, MYH9, RANGAP1, and MFNG by qRT-PCR. The primers are listed in **Table 4**  Primer sequences for qRT-PCRCYP2D6MFNGMYH9RANGAP1GAPDH
Genes (12): ATF4, CYP2D6, LGALS1, MFNG, MICALL1, MYH9, PDXP, PICK1, POLDIP3, POLR2F, RPL3, SGSM3
